Paper: PMC10352595 (part 4 of 8)
Gene lists read by software from the paper's tables and supplementary files (Rummagene). Names were converted to human gene symbols, whatever the organism studied; row order is not kept.

Column: CTM2-13-e1310-s003.xlsx-Brain-gene
Caption: Supporting Information  Click here for additional data file
Genes (1307): DBN1 DDIT4 LUM KCNAB2 SERPIND1 TRIL EMP2 SLC11A1 SLC2A11 DUSP1 DNAJC9 CXCR2 HBQ1 S1PR1 EBI3 FECH TIMP1 HEMGN NUF2 S100A9 SLC16A12 NOS1AP HMOX1 CD99 BRI3 HBB PPIL1 CLEC5A AGT RHCE TNS1 MAN1A1 SMIM1 RAMP1 IFI30 CXCL11 COLEC12 COL3A1 CAD IER2 KLF6 SPTB TGFBI HJURP CEBPD PPP1R3B PYCR1 CCL3 MMP2 NCOR2 ZBTB34 TM4SF18 PTN VNN2 UCHL1 CA12 SCRG1 IGFBP4 SLC25A37 MS4A7 VEGFA FPR1 FHL1 CD55 ISG20 MIDEAS CCL21 MFAP2 LAMB1 OAT ETS2 EPCAM TPM1 CSF1R RASD1 FYB1 H2BC21 NID1 CPVL ZNF593 H1-2 RPS3 FMO1 RPL32 COL4A5 STEAP4 PLTP ART4 PDK4 FOLR2 SUSD1 CCNB2 TMEM273 ISG15 LYZ AHR BLVRB MYL4 S100A4 ITGA8 HSPA1A VCL PLAC8 LGMN LGALS3 SLC13A3 PCLAF JAM2 PFN1 CD68 CPE TYROBP SCD5 LIPG BOLA3 CLU MPO FCAR HBA2 OLR1 CARD16 LGALS12 PPIL6 H2AC8 F3 CYBRD1 FLNB MYC SCARA5 CASP12 EEIG2 MT-ATP6 ELANE GPRC5B CSF2RB GPM6B NFE2 STMN1 SERPINB1 CRYAB FAM107B MBNL1 TUBB4B MZT1 GLT8D2 MS4A6A IL4I1 LRRN4CL CD93 ADAM9 CST7 DOCK8 AGR2 ZFAND2A SOX2 ANXA11 CAVIN1 CNRIP1 CLC ATP5IF1 DHRS3 CD8B CYBB RGS21 KIF20A COL4A1 JAKMIP1 ICAM2 TXNRD1 CD81 UBE2K ANK1 CCNA1 MELK SOX4 STAB1 FUCA1 IKZF2 NELL2 ORM1 C1orf162 PDPN FMOD SKA3 IL15RA HSPA6 THBD H4C3 S100B CTSV CD163L1 CEBPA OGN NOTCH4 OMD NEUROD6 CSTA PLBD1 SLC14A1 CCL14 NDRG1 HAAO HLA-DRB5 SPATA33 ANKRD22 NDC80 IGSF8 HCK RGS10 SRM CD163 ALOX5AP ASAH1 GBP2 CPXM1 CCDC3 COL4A2 CTHRC1 TIMP2 ADM TMEM176B KCTD12 GPR183 RNF224 MID1IP1 CCDC80 TK1 PARVB IER5L TPST2 KLF11 NCAPD2 TNFAIP3 STXBP5 SMC4 PDE8A CYP4X1 PTPRG CEMIP2 CKS2 SOD2 PPP1R42 GRIN2C AVPI1 CYTL1 UBAC1 PM20D2 PSAP SOX18 UBB GPNMB TPM2 CTSG LHFPL6 ALAD CD84 ID1 STIM2 SPNS3 PERP IL6ST INSIG1 CD69 MT-CO3 HK2 CENPN LRRC17 SULT1E1 IL2RG PDGFB RIPOR2 ZMAT3 NIBAN2 IGFBP5 HTR2A SHANK3 AREG CARD8 TYMS NFKBIZ DSE ACKR3 NAMPT PTAFR VCAN CCR2 DLX1 LPCAT2 RHBDF2 GZMB UBALD2 PLAC9 SLC38A6 KCNJ5 GCAT IRF5 CDK20 PDLIM1 PLAU SLITRK4 C1S PRKAB2 ALDH1A2 TNF LRTOMT PLEKHA2 ANGPT2 SNX9 SNAI2 CENPM NFKBIA CD53 DIPK1C REPS1 TIFA SNRPD1 C16orf89 TROAP XAF1 RAD51 GJB2 SOX9 PTPRC CCL2 HOPX MINPP1 RBM28 RFESD WWP1 SLC2A1 KLF1 AGPAT3 CDCA4 ASPN HMGCS1 ATF3 LRRC3B HLA-E SLC47A1 CD44 CD248 VLDLR MSX1 IL6R RGS12 PROSER3 FKBP10 SCAF11 RNASET2 CA1 RPL10 OSM SACK1D CALD1 JUND ANGPTL4 FOS GJA1 TAGAP CTSC MT3 ZNF609 B3GNT2 VSIG4 CEP83 PADI4 CD36 CIMAP3 ANP32B HTRA1 ANKH ACP5 CLTC SLC6A9 PRDX2 GATM SPMIP6 CRYM CCNB1 MAP3K8 CDKN3 PMAIP1 HLA-DQB1 PLD4 IL32 CD209 ALCAM PXDN NID2 KIF22 CXCL2 BHLHE41 PTPRZ1 RAI14 UBE2C PTGIS CFAP300 FGFR3 COXFA4L3 RAC3 TMSB4X BMP2 KIF23 CXCL6 GINS2 S100P PLEK2 OLIG1 KCNH2 CRABP2 COL15A1 NHERF2 MS4A4A ALDOC DUT EVI2B RREB1 APOE EMCN TAF9 TNFRSF14 MAFB LSAMP CD48 NNAT GEM HMGB2 DUSP2 DOK5 CDC20 SELENOP GPR171 CR1L HEG1 MNDA NUDT12 VWCE TLR6 RGS11 INF2 HMGA1 C1R CD177 CEMIP BUB1B CD2 APOLD1 PCOLCE ANXA3 FSTL1 LAPTM5 DEFA3 PIM2 CLEC4D TUBA1C ALPL DLL3 MAD2L1 PFKFB3 ICAM4 SLC6A20 EPB42 B2M TMIGD3 CPNE2 CYP2E1 F12 PLK1 TMEM14B C1QC COL11A1 HMMR CDA GADD45B RPS27 ACKR1 MSRB1 PDGFRB SNAI1 C1orf54 FCN1 FBXO7 HBE1 EDN3 EMB ICAM3 UROD DHRS9 ERMAP CKLF MMP23B APCDD1 CLIC2 BAG3 ABI3BP LGALS13 SOCS6 CDKN1C ACADL TFR2 ZWINT ABI3 NTRK2 IGFBP7 NCAN GATA1 LPAR6 KCNJ15 NRG1 CEACAM1 FCGR3A MPP1 MAF LILRB5 CAPG ENTPD1 GYG1 SECTM1 EMP1 SLC2A5 EGFR GNAI2 PAX6 IFI27 IFIT3 FYN MT2A DMTN PCDH12 TICRR CDC45 EMP3 LSP1 DHFR HBG2 MAFF ITM2B ANXA13 RPL34 STEAP3 LGALS1 RBMS1 CACHD1 BPI RHAG NOL4L MGP TSPAN12 PKMYT1 ASS1 LTB ZNF331 WDR11 DAB2 FSCN1 DNAJB11 RHOB H2AZ1 G0S2 HLA-DRA SUCNR1 CD72 CHST15 GLMP SYNGR2 POLR3G NMU C6orf120 MGAT1 FCGRT COL6A2 RTL5 CYSTM1 SYK CCDC170 SERPINF1 TMEM176A CCND3 NRSN2 PROK2 IFI6 FHL3 TNFRSF1B OSR2 CA2 THBS1 ESPL1 TMCC2 HEBP1 ACTA2 CHI3L1 C1QB FCGBP SFRP1 AQP4 CDK6 STMN2 MZF1 ZFP36L2 DBI RNASE2 ADAMTS4 KLRB1 RACGAP1 RNF144B TGFBR2 HAVCR2 HBA1 FOSL2 CLEC10A XK PCNA ALAS2 ISLR CASP1 CRABP1 DUSP11 ALDH3A2 IL1B LPL CRYZ TFRC HSPA5 SLC38A4 PHLPP1 GRK3 MDFI ITIH5 S100A12 RHOC TNFRSF11A GOLGA4 C7 CCN1 SNX10 TOP2A IER3 RPS19 FABP5 LYPLA1 WASL SMOC1 IGF1 DKK2 GPX3 PRTN3 LGI2 ABCA1 EFNA1 CD14 DRC9 P2RY13 HMGN2 SLC22A6 BIRC3 ZFP36 FGD6 ACTB CAMK2B LRR1 RPS29 SLC25A39 IFNAR2 CLEC12A KLF12 TPX2 FXYD5 AURKA CD1C DNASE2 PLIN2 MGST3 SPON2 RPL27A RGS16 CD86 SUSD6 ATP1B1 SLC35F5 TUBB6 HBZ CLEC7A TRIB1 SPC24 UBC PRSS23 NR4A3 CCNDBP1 BNC2 PTGDS SLC6A13 ARC SPAG5 PLEK EGR2 ID3 SLC6A1 CXCL12 AMPD3 OSR1 TREM2 ADD3 C3AR1 MAP2K3 NFIL3 DYDC2 BCL3 WNT2B CCND1 TNFSF18 PA2G4 WARS1 CTSK JUNB RPL37A ANP32E CXCL1 ADAM33 MT-CO1 RPS18 CYB5A SLC2A12 GYPA SPC25 HLA-DRB1 PLPP3 ST3GAL5 TPT1 S100A1 ORC1 GPR34 HLX CAT IQGAP1 SLC2A14 PTGER4 GPR42 RCAN1 SVIL TSPAN4 TLR1 CLEC4G HMGB1 LRRC32 SERPING1 TSC22D4 OTUD1 NRROS SST ANXA2 ZCCHC18 EIF1AY H2AX ANKRD36 DGKD ARV1 CXCR4 IFITM2 TIPE2 RFLNB LGALS9 PAWR CSRP1 RGL1 PTTG1 IL27RA OTOS FRZB BCL2A1 COL6A3 AHNAK WDFY2 CCL4 CALCRL TFAP2C SLC16A2 RGMA RGCC GYPB CSF2RA NCAPH SERPINA1 DSC2 LRRC4B ZC2HC1C SERPINA11 LAIR2 E2F5 ENPP6 PPP6R3 SYNDIG1 CCL5 PEA15 S100A11 NPY LST1 CLEC2B IRAG1 PPP1R17 SPP1 CEP55 RFLNA KLF2 MTMR9 H2AC6 SPTA1 P2RY12 MPEG1 ARG1 LXN EHD1 GAS6 FHOD1 CH25H HAMP SRGAP3 OGFRL1 PCLO AIF1 AXL CKS1B DEFA4 CTSD ANXA1 S100A10 TUBA1B DCN CD52 SMOX IL40 ACHE EGLN3 CD3D COX6A2 PBK CITED2 DLGAP5 AQP3 GALM TAGLN CRMP1 KIF2C CLDN11 TSPO2 PROCR ITM2C CAVIN2 IFNGR1 MSR1 AOX1 MCEMP1 BUB1 HES1 IFITM3 FKBP5 KERA FAM229B SRGN HPGDS COL5A2 FGFR1 IGFBP2 MMP21 KCNA5 USP36 LY86 COL1A2 CCL4L2 PI4K2A FOSB NPM1 CA11 FCGR3B TTC32 ARL4A IL1RN VAMP8 F13A1 PHOSPHO1 CLSPN MCC SLC4A1 SATB2 GIMAP4 ARHGAP20 FCER2 LCP1 MCM6 CA4 CD200R1 MGAT5 RPS6 SIGLEC1 RAB3IL1 CHIT1 UROS NCAPG ATP10A CTSZ COL5A1 C3 HES6 GYPC RFC3 CST3 ANKRD37 COL6A1 SDC2 RPL21 VCAM1 RND1 ELN CD9 RGS1 UBE2T RETN SIRPG FABP7 CCL13 AP3D1 VIM SPARC B4GALT1 ANGPTL2 TLN1 TNC MT1X A2M CD4 ADCY7 RTKN2 JUN GFI1B CCN2 ITM2A DNAJB12 SLCO2B1 SGPP1 TRAIP CEBPB BCDIN3D LILRA5 RANBP3L SIRT2 BHLHE40 HIGD1A ADAM12 LY96 SMIM11 BORA NCF2 TIMP3 SVIP SLC39A8 GIMAP8 ADGRV1 RAN MSRB2 RUFY2 RHOU ALOX5 RAB13 HBM CRTAP MCM3 FTL BGN FAM174B TAF9B FPR3 NPAS4 SQSTM1 CDCA3 CDCA8 CX3CR1 RASSF3 TXN2 ADGRG3 DNMBP RBP1 EGR3 RABGEF1 MYCN TTYH1 CD28 HAUS1 IRGQ BTG2 PPT1 ARL6IP1 SLC1A3 DCLK1 RPLP1 C17orf75 PRDM11 TCF7 MS4A3 PIM1 HNRNPA1L3 BTG3 MKI67 SRPX TRPM2 TNFRSF12A RRAGC SFRP2 NEDD9 S100A6 ETV1 MDK PTGS2 ADAM28 CYB5D2 GNB4 APOD GAP43 RRM1 MLEC VAV1 AURKB PCDH10 NPC2 CDK1 VSTM4 COL18A1 HLA-DQA1 TYMP ITGB2 SLC26A2 CRYBB1 PSAT1 NALF1 CTSB TMEM100 MRC1 LPAR5 ZCWPW1 TAGLN2 ESAM MCM7 LIPA HMGN5 CREG1 EOMES ARID3A IFITM1 C1QA LY6H AHSP LILRB3 FAM20A H2BC9 RRM2 FN1 KLF4 BPGM FOXC1 HMBS GTSE1 GGTA1 CSF1 CD63 LILRA4 C8orf88 FCER1G PROS1 SRI KPNA2 PRSS57 PIMREG HLA-DPA1 ACSL1 ILRUN SELL SAMHD1 ENGASE MARCO PRAM1 BLTP3A SNUPN ENTPD6 VSIR CDC6 CCL3L3 CD74 HEPACAM KIF3A IGSF3 MXD1 PLXDC2 HCST SGO1 CTSS SOCS3 ARPC1B S100A13 MGST1 MT-ND4 DSP ADORA3 P4HA2 COL12A1 STN1 RNF126 TMEM268 OLFML3 NEK9 SLC25A40 DNAJB1 CELF4 CENPU CCR1 MOXD1 RAB42 HRH1 CLEC4E EIF4ENIF1 CBR3 PMP22 RPL31 FMNL1 APLP2 GINS4 IGF2 EPAS1 GCA STC1 SLC40A1 GRN METTL15 RPS14 ITGA2B NR4A2 FFAR2 TPPP3 RGS2 CPNE9 ATP1B2 IL11RA RPA3 ATP6AP2 LAMA2 SEZ6L TMEM132C S100A16 AQP9 PDLIM4 PRKCB LAMA4 FAM178B RPS3A MRPL12 RCAN2 RASSF4 CDO1 LAMA1 NKG7 LMO4 SLC7A11 VPREB3 CKAP2 CSRP2 DNAJC13 CXCL8 CTSL LYVE1 DAGLB LAMP5 ALDH1A1 CNN3 AKAP12 NFKBID ZIC2 ACKR4 PPIC SPARCL1 TXN BIRC5 RNASE1 ICA1 APRT TRIM10 IL10 PENK TMSB10 RBM47 SGCE PHLDA1 HSPB1 XBP1 MBP LITAF FKBP9 FCGR1A STMN4 HP ATF5 S100A8 CFAP126 TBX18 VWA1 BCAT1 TTK MROH8 KIFC1 FTH1 TMT1B ASGR2 NUCB2 B3GAT2 SH3D19 SNCA SYNGR1 DBF4 ADGRE5 ACAP1 CNP NUSAP1 ZFP36L1 CYTH4 MAP2K1 SLC1A2 SELENBP1 LTBP1 FAT3 ARHGDIB FXYD6 TUBA1A HBEGF NR4A1 GFUS CYP1B1 SPA17 FBLN1 ID2 TMTC2 CLEC2D TMEM98 RNASE6 QSOX2 MTMR1 CFAP90 ADAM8 CELSR1 HLA-DMA HLA-B IFT22 ATP1A2 NGFR CDKN2D RGS3 GDF15 SCLY COL1A1 SLC37A2 SLC4A11 PRDM1 PHLPP2 JAML CD37 SNX18 HAPLN1 PCSK5 SLC17A6 CD79B GPAT3 TRPS1 SAT1 UBL3 IQGAP2 BCAN NSMCE1 KMT5A CKB ORC6 EXO1 HLA-DPB1 FAM107A HBG1 LGR4 PDGFRA TPP1 SMIM5 FLRT2 GYPE SAMSN1 PRSS12 ARMC5 NDC1 CDKN1A ABCA12 SERPINB11 GNG11 PPM1F SOX3 MT-CYB APOC1 CALHM6 FBXW9 CLMN CD3E IFT25 ARNT2 FGL2 SLC29A1 DUSP21 SELPLG

Column: CTM2-13-e1310-s003.xlsx-Brain-gene_1
Caption: Supporting Information  Click here for additional data file
Genes (1258): JUN ADORA3 ICAM3 FPR3 SOD2 FTL RHOU PFN1 CYBRD1 SRGN SLC47A1 LSAMP AKAP12 PPIL1 NAMPT HBQ1 ITM2B RACGAP1 ARL4A TBX18 PAWR MMP2 GRK3 CTSC TAGLN2 LAMA4 ARC PERP BCAN SPNS3 MT-ATP6 SIGLEC1 NID1 SLC6A1 KLF1 CXCL6 HLA-DMA MCM7 MPEG1 HLA-DRA F3 LITAF ENPP6 NALF1 RPL37A GPNMB APOE COL6A1 SLC16A12 IL1B RBM28 CCL3 ADAM9 RPS27 CYP4X1 TSC22D4 EGR3 CDCA8 FCGRT PDGFRB MDK TIPE2 FRZB SCD5 EPCAM CLTC GTSE1 HMOX1 CSF2RA DBF4 KLF6 IGSF3 KIF22 CSRP1 THBS1 SLC26A2 RPL34 ZFAND2A RGMA TMSB10 ZNF331 CD3D FGL2 PMAIP1 HEMGN RHAG TLN1 EPAS1 MBP HSPA6 CLC ADAM33 IER3 EMP3 ARHGDIB SIRPG S100A1 LPL ARV1 FOXC1 CSF2RB KLRB1 BPGM SLC16A2 HMGA1 CD93 TREM2 PPP6R3 LAMB1 PRDM1 SIRT2 PMP22 RCAN2 LAIR2 CAVIN1 OGFRL1 SOX3 HLA-B CAT HMMR C3 TNFRSF1B RNASET2 KLF2 CD177 TUBB6 DYDC2 IRAG1 SNX10 SYNGR1 PRSS23 MTMR9 EDN3 TSPAN12 AP3D1 TNFRSF11A HBEGF TYMS BIRC5 MAF CRABP2 PADI4 IGFBP4 KIF23 APOC1 DNAJC13 HP SLC2A5 DAB2 TPX2 NCAPH TMEM98 TIMP1 MINPP1 RPS6 SLC40A1 FSTL1 ABI3BP ITGB2 RFLNB AREG KCTD12 RFLNA SRPX VAV1 IRF5 FHL3 H2BC9 ANKRD36 WASL VWCE KIF2C APLP2 ENGASE ACHE NEK9 FCGR3B CTSK OLIG1 CD55 HBG2 DGKD ATF3 FMOD SOX18 RNF126 SMOC1 NNAT ATP1B2 FAT3 ADD3 GNG11 ELN PROK2 REPS1 FAM20A ZMAT3 BCAT1 ITM2C SKA3 RASD1 SPC24 COL5A2 VPREB3 FHL1 S100A4 PPP1R3B GEM ANKRD22 GYPA RPLP1 DSE IRGQ DBI FKBP9 IGFBP7 MCM6 NHERF2 ZCWPW1 GINS2 ATF5 CD44 SCLY ICAM2 ARID3A RPL21 NOTCH4 BUB1 PTAFR GPR183 FAM229B NKG7 ISLR STIM2 GYPB DLL3 ADAMTS4 NPAS4 GIMAP8 TRPM2 CCNB1 FBLN1 FTH1 SPON2 EEIG2 DNASE2 UBL3 GPX3 SAMHD1 PPP1R42 CD1C RNASE1 TRAIP S1PR1 FCAR ERMAP CD86 ZFP36L2 HEPACAM ANP32B ESAM C1S RNF144B IL10 CTSS SERPING1 S100A8 TFAP2C EGFR EMP1 CDK1 SH3D19 ZFP36L1 FMO1 SMOX PLTP GLMP HBG1 ETV1 SELPLG LGALS3 CEBPA DKK2 HLA-E PSAP AQP9 OGN TICRR IQGAP1 TSPO2 ADGRG3 SGPP1 F12 TLR6 CH25H CD163 DHFR ITGA8 MOXD1 PRSS57 SQSTM1 IL6ST TTK B3GNT2 F13A1 ANP32E BIRC3 UBE2T FBXW9 CD63 METTL15 STEAP4 CTSL HBA2 NDC1 P2RY13 TGFBI SCARA5 GOLGA4 CNRIP1 DUSP1 LY86 CDKN3 CFAP300 FXYD5 RBP1 PPM1F BORA GYPC COL4A2 SAT1 FUCA1 CCNDBP1 CCR2 STAB1 CR1L STXBP5 SNX9 UBALD2 TAF9B RPL27A ANGPT2 PPP1R17 GIMAP4 SST S100A16 CLEC2D ADAM8 ZCCHC18 CARD16 SMC4 S100A6 PDPN DSP ITM2A PPIC MXD1 CD3E DDIT4 TGFBR2 CDC20 TMCC2 GADD45B SLC29A1 CDKN1C LHFPL6 UBE2C CENPU SVIP SLC38A6 PIM2 ANK1 PLXDC2 LPAR6 RHBDF2 PHLPP1 TRIM10 ALAS2 PDGFB S100A10 TCF7 CCN1 CXCL12 LRRC3B ELANE IL40 HLA-DRB5 ATP1B1 XAF1 SYK SPMIP6 NFKBIZ BNC2 E2F5 LYVE1 COL4A1 HSPA1A CD69 BGN TMEM273 FPR1 CDC45 LIPG TMSB4X RAI14 MT1X HAPLN1 RAMP1 PPT1 RPL32 PKMYT1 HTR2A ALOX5 ANKRD37 HAVCR2 PTPRG NR4A1 COLEC12 H2AC6 CD8B TPM1 FAM178B RCAN1 TMEM100 AMPD3 FHOD1 TPPP3 SATB2 ORC1 HES6 RHOB GINS4 NFIL3 USP36 CACHD1 NDRG1 PTGDS C3AR1 COL18A1 IFNAR2 ILRUN NPY AXL VSIG4 CYTH4 SOX4 DMTN PLD4 FCGBP GPAT3 CTSD EVI2B CLEC2B LRTOMT CRMP1 GCAT MTMR1 CTHRC1 CALCRL CD52 NEUROD6 NSMCE1 PROS1 CTSG RAB3IL1 RND1 GPR42 CXCL8 MBNL1 HLX SFRP2 CEP55 CNN3 UBC RPS3A PI4K2A MT-ND4 BRI3 AURKA PROCR SLC25A39 FOLR2 STMN1 GJB2 AURKB NIBAN2 CKAP2 NR4A2 MYL4 P4HA2 SNX18 MT-CO1 LTB NFE2 VWA1 FCGR1A RRM1 CD163L1 STC1 SMIM1 CDCA4 HEG1 IGFBP5 ATP10A TNFSF18 TTYH1 CD200R1 CCDC3 KPNA2 STEAP3 DEFA3 ANGPTL2 MZT1 SLC2A1 CPNE2 DUSP2 MZF1 DSC2 IGF1 CRYZ STMN4 COL11A1 ACSL1 IL6R HMGB1 TMEM176B SLC17A6 FAM107A GPRC5B RASSF3 RGCC KIF3A NUCB2 SLC38A4 LCP1 LGR4 HOPX ICAM4 RFC3 AOX1 SUSD1 TUBB4B CHI3L1 TIMP2 ATP1A2 CDK6 MCC MAFF SNCA LIPA NID2 IER5L SRM LY6H H2AX TMTC2 PCSK5 COL4A5 RNF224 NDC80 CFAP90 SEZ6L CD4 H1-2 CCL4 SVIL LAMP5 CD37 CAPG RGL1 PEA15 CRTAP ZBTB34 LPAR5 CCDC170 CD74 LGMN CLEC4G KCNAB2 S100A12 TUBA1B CD14 LILRB3 IL15RA RHOC RTL5 ATP5IF1 TOP2A MELK QSOX2 ASS1 NOS1AP SLC25A40 BLTP3A MNDA DLX1 CD36 CELF4 NCAPG CD209 OAT CHIT1 AGPAT3 PIMREG ID3 ANGPTL4 CRYM PHLPP2 CLEC4E ANXA1 XBP1 RASSF4 DCLK1 ORC6 GNAI2 TNC PDGFRA LRR1 INF2 PXDN C1orf54 MGAT1 FXYD6 LTBP1 CALHM6 IL27RA SECTM1 PDE8A TMEM176A CYTL1 VLDLR CTSZ JUNB H2AC8 RHCE S100A11 FABP5 TMEM14B SOX9 HNRNPA1L3 CCND3 INSIG1 APOLD1 MT-CYB CASP1 CXCL2 JUND HAAO KIFC1 SPTB KLF4 ADAM28 LRRC4B SRI CKB HMGN5 MYCN BOLA3 CDO1 CXCR4 MCEMP1 PDLIM1 RANBP3L HBA1 ZIC2 TIMP3 MPP1 NUDT12 ADM CARD8 BTG3 DUT OLR1 ISG20 KCNH2 BMP2 CD28 FMNL1 ST3GAL5 CEBPD HMGN2 GPR34 CCR1 NUSAP1 CEMIP NR4A3 CD9 HK2 IQGAP2 GAS6 EPB42 PCNA CRABP1 MSRB1 LAMA1 COL12A1 RFESD LGALS9 OSR1 AQP4 MYC NGFR HJURP LXN EGR2 IFITM2 FYB1 SUSD6 HES1 SPAG5 C1QB MAP2K1 ADAM12 CCL3L3 FCER2 TTC32 ADGRE5 AQP3 VSTM4 RGS1 HLA-DQB1 PM20D2 GGTA1 NPM1 PCOLCE SNUPN HSPB1 PTGS2 AVPI1 RAB42 GNB4 HIGD1A OTOS HLA-DPB1 S100B ZNF609 PLIN2 UROD ASAH1 B2M H2AZ1 LILRA5 SGO1 FGFR3 TMEM132C B3GAT2 RPA3 SNAI1 CBR3 FOSL2 CLEC5A ADGRV1 PTGER4 CEBPB APOD NTRK2 EIF4ENIF1 PDLIM4 IKZF2 SRGAP3 LILRA4 ID2 VSIR CCNB2 DOCK8 CD99 FKBP5 GALM SAMSN1 SERPINA1 GPR171 HBZ BAG3 MS4A3 ICA1 SLC39A8 UBB ACKR3 SLC35F5 FECH OLFML3 S100A13 CCL2 GAP43 HPGDS AIF1 PHOSPHO1 ARHGAP20 CAMK2B HBE1 GRIN2C ALDOC HBM PRKAB2 CPVL CLSPN COXFA4L3 RBMS1 HBB RGS16 AHNAK CCL4L2 ALOX5AP CYSTM1 VCAM1 GBP2 SPA17 CLEC10A SELENBP1 APCDD1 ADCY7 SPARC UBAC1 CRYBB1 LRRC17 B4GALT1 KCNJ15 CKS1B MARCO MS4A7 EHD1 OTUD1 GFI1B C6orf120 FCER1G MIDEAS HLA-DPA1 CSRP2 ALPL SPP1 CA2 GRN C1QA PRSS12 TNFRSF14 GFUS AGT AHSP DNAJC9 CXCR2 APRT HCST JAML MDFI MT2A C7 CENPM GLT8D2 PRDX2 CST3 FN1 BUB1B SOCS3 HCK CLMN IFIT3 CD248 RRAGC ART4 CDC6 VEGFA ANKH ATP6AP2 PLAU CLU H2BC21 SDC2 COL1A2 ANXA3 RGS10 HEBP1 SLITRK4 C1QC HMGB2 GYG1 CYB5A DRC9 ALCAM COL1A1 RNASE2 MPO PLBD1 CENPN SYNGR2 HRH1 FAM174B CLIC2 TPM2 TUBA1C SACK1D PTN HLA-DRB1 VCAN IFI6 HAUS1 ASGR2 ACP5 PRAM1 IL32 RGS3 STMN2 COX6A2 TPP1 PLPP3 BHLHE41 FLRT2 S100A9 SOX2 IFITM1 PLK1 CITED2 RETN PPIL6 RTKN2 EGLN3 LGALS1 NFKBID MGP ABCA1 LUM TM4SF18 RGS2 KCNJ5 H4C3 RPL31 SPC25 SLC13A3 FGFR1 DAGLB CCN2 TXN CDCA3 SNRPD1 CYBB CTSB COL15A1 G0S2 MGST1 PLAC8 SERPIND1 DNAJB1 ESPL1 SPTA1 CLEC7A MS4A4A CD53 CDKN1A IL2RG RPS3 TAGLN SERPINB1 CCND1 GJA1 TSPAN4 MAP2K3 SLC6A13 XK COL3A1 CALD1 MLEC MFAP2 CD81 BCL3 HMBS OMD MKI67 PTPRC CDA TPT1 FFAR2 RABGEF1 COL6A3 CCL13 JAKMIP1 CDK20 CLDN11 ORM1 NFKBIA MRC1 MT3 TPST2 CREG1 ID1 LRRC32 CD79B VAMP8 EIF1AY SPARCL1 EFNA1 IGF2 DLGAP5 SLC11A1 RAB13 PCLO LILRB5 ARMC5 PDK4 TYMP FABP7 ABI3 NOL4L LPCAT2 WWP1 CD72 SPATA33 ISG15 C1orf162 SYNDIG1 CPXM1 OSR2 ALAD ITIH5 TRIB1 ZFP36 PENK TMEM268 P2RY12 CHST15 CYP1B1 DNMBP CXCL1 NRG1 GDF15 DBN1 TAF9 RPS14 SELENOP ACAP1 CPE EMB MID1IP1 GATA1 LY96 ALDH1A2 SULT1E1 BLVRB MSR1 COL5A1 PA2G4 ARPC1B DHRS3 OSM TNF EBI3 ZC2HC1C CCDC80 FSCN1 IER2 FOSB LYZ CEMIP2 RPS19 SMIM5 CD84 PLEKHA2 ASPN PYCR1 SUCNR1 FBXO7 RREB1 ACTA2 ACTB UROS MT-CO3 VCL TRPS1 PTGIS DEFA4 CDKN2D FLNB CFAP126 ALDH1A1 SLC6A20 RNASE6 SLC25A37 TNFRSF12A MRPL12 CSTA ARL6IP1 CSF1 SERPINF1 A2M ACADL CLEC4D ACKR1 NRROS C1R LST1 NELL2 AHR CELSR1 TIFA TYROBP ENTPD1 BCL2A1 S100P FGD6 SLC37A2 PARVB MAFB PFKFB3 SLC4A1 CEACAM1 FKBP10 SFRP1 TMT1B ARG1 PROSER3 TRIL NCF2 PHLDA1 KIF20A EXO1 PCLAF MAN1A1 BTG2 STN1 EMCN MSRB2 RAC3 GPM6B PAX6 CEP83 UCHL1 IL11RA LAPTM5 RBM47 GZMB SCRG1 IFT22 CX3CR1 SOCS6 KERA MSX1 SLC14A1 CD68 EMP2 TAGAP IFNGR1 SGCE HMGCS1 LRRN4CL PIM1 RRM2 VNN2 IFITM3 NCOR2 MAD2L1 GATM IL1RN RPS29 IGFBP2 DIPK1C RAN PCDH12 LMO4 C8orf88 NPC2 THBD BCDIN3D HTRA1 RAD51 CNP NCAPD2 WNT2B AGR2 CST7 PLAC9 IL4I1 CCNA1 C16orf89 KMT5A IFI30 NEDD9 PLEK DHRS9 RPS18 RPL10 HLA-DQA1 SLC7A11 PCDH10 WDFY2 SLCO2B1 PTTG1 NMU VIM CKS2 GYPE PSAT1 FCN1 CAD PRKCB BPI TUBA1A NCAN LSP1 RUFY2 ETS2 CSF1R CAVIN2 ZNF593 RIPOR2 GCA FCGR3A SLC22A6 TNFAIP3 BHLHE40 MAP3K8 TMIGD3 TFRC TK1 NRSN2 ZWINT PBK MGAT5 SLC2A14 LAMA2 FYN NUF2 PRTN3 EOMES SELL TNS1 ANXA2 ARNT2 MGST3 CYB5D2 CCL5 ALDH3A2 SLC1A2 FOS DCN TXNRD1 TROAP CD2 CRYAB CD48 FAM107B DOK5 PTPRZ1 JAM2 CIMAP3 CPNE9 SLC1A3 COL6A2 SNAI2 WARS1 LGI2 HAMP CA4 HSPA5 CA1 MROH8 IFI27 MS4A6A MCM3 IGSF8 SLC6A9

Column: CTM2-13-e1310-s006.xlsx-ST4_Markers_of_human_clusters-Unnamed_0
Caption: including stromal, epithelial, hemopoietic, immune, muscular, hepatic and neuronal lineages (Figure 1B and Figure **S1**)  Supporting Information  Click here for additional data file
Genes (2121): UQCRQ NUSAP1 SMIM11 PCLAF RNASE11 HMGN3 RPL32 SERTAD1 THY1 KIF11 G3BP2 SERPINE2 BLOC1S1 SH2D1B CCNB2 TCL1A USP15 TDP2 CYYR1 SLCO2A1 BOLA3 NHERF2 RBMX DDIT4 PHGR1 BTG1 COX7A1 FUCA1 IGLL1 LSM6 PTMA CALM3 CYB561A3 DAG1 JPT1 UBE2N UBE2D2 ZWINT SGO1 EPOR PLK1 S100A11 APP YARS1 POLR2L ABCA1 MELK HMGB2 TAF9 MGST3 TPT1 SPTBN1 FARSA CLDND1 UBL7 NASP RPL11 S100A4 WAS SDHAF3 LGALS8 RPS8 CENPF ANPEP FCGRT CSF3R HAT1 SPATS2L MRPL16 KIF5B LDHB GYPA CLEC4C PTPRB MTTP PGRMC1 POLR2G IGFBP7 SRGN SULT2A1 CD3E PPT1 HLA-A PSMB9 VWF RAP1A NINJ1 CDKN1A NUCKS1 NUCLEOLIN OST4 RNASE12 ECHS1 UBE2L3 RPLP0 YBX1 COL4A1 NCAPG ARL8B CORO1C AHNAK PROCR TUBB UBAC1 LY6E DHFR HPGDS OSTC HCST GPSM2 CD27 VSIR S1PR1 ANXA13 SSR2 GNAI2 LTB RDX HLA-DRB1 PLAAT4 FABP5 ABI1 SNRPB2 LY96 OGN FBLN5 LAIR1 HDGF CDCA4 RPS25 TRMT10C EPB41 COXFA4L3 APOC3 XPNPEP1 TCF4 C16orf89 TPRKB TMEM176A CXCL12 HNRNPA3 GAR1 IRF8 C12orf75 NONO ISLR NCF2 CCNDBP1 ANP32E GYPB LGALS13 GTF3C6 CTSB AP2S1 SPIB ZFP36 TXNL1 RBMS1 RPL29 ZFAND6 CD47 PGK1 NFKBIA CCL5 KIF20B YWHAQ SNRPD3 MZT2B CCR1 PLIN3 SLC40A1 EIF3J STMN1 HBZ SOCS3 H2AC6 MEF2C RBPJ ERP29 RAN IFI16 PLAUR KPNB1 NUDCD2 POMP XPO7 RPL7A PLS3 GNAI3 APOLD1 TMEM106C RHAG UBB FCGR2A PTTG1IP GNG2 OAZ1 LBR STC1 MT-CO1 TXN HCFC1R1 CDKN2D BEX2 HLA-DQB1 LDB2 MT-ND4 TBCA SMIM1 LAMA4 CDC123 NCKAP1L SAMHD1 ILF2 ADAMTS9 ZNF428 SERBP1 TSHR CDKN2C CXCL14 CMC2 IMPDH2 CRIP2 RBBP4 PRCP GNLY CYTH4 ITM2C FBXO5 CASP1 PSRC1 IFI27 ASPN SERPINB6 ARRB2 CENPN MICOS10 KLRC1 STING1 CMAS DBI WDFY4 EIF4A3 FERMT3 TMEM167A TYMS MAD2L2 UQCRH AIF1L EXOSC8 HNRNPM RPL36AL PARP12 FXR1 AURKB C1QA MAF POU3F3 STAT3 SPC25 ARPC3 TROAP YIF1B SNCA GTF3A ASH2L RPL19 IL2RB BIN2 FKBP1A CTSV RPS6 KNSTRN NUPR1 ECH1 ARPC4 UROS MTIF3 CNPY3 ARGLU1 HP DAPP1 SYNGR2 NFKBIZ BIRC3 RPF2 PON2 CD93 CHCHD7 RBBP7 RGS1 MYH9 THBS1 SGCA RAB20 POLD2 RNF10 MCEMP1 POSTN KIF22 ASF1B ATIC RPL18 COX5B BMPR2 HLA-DPA1 SNRPD2 FABP1 CTNNAL1 PPP1R15A PTPRM CISD2 PDCD4 BBLN HMGB1 H2AZ2 FCN1 HBM LAMC1 CLEC10A PHLDA1 MBOAT7 B2M ELN S100A6 CD44 S100A9 IER3IP1 PLIN2 PSMD10 ISG15 DUSP2 DCXR CEBPB MPEG1 UQCRC2 NIPSNAP3A LCK OLFML3 C1R CSTA SPARC TPM1 TUBB6 EMC10 OAZ2 JAM3 ESD CHRNA1 CMSS1 DUSP4 SLC2A1 LAMTOR1 RAP2B PCMT1 XRCC5 CCND3 CTSL ANAPC16 STMN2 HOPX DRAM2 CD69 CCT4 NQO1 THEMIS2 GDI1 PADI4 ADAM15 ATP6V0B HBA1 UCHL1 FABP4 SMC3 MT-ND1 GSTK1 COX17 MSH2 SPI1 C1QC COLGALT1 VAMP8 DCTN2 RPL21 LYN SUMO2 RGS21 EIF1B SNX21 SHC1 BPGM PECAM1 CAPNS1 HNRNPDL MT-ND2 JUN CMC1 SMC4 NPM1 RTN4 ATP5MK ALOX5AP NPL DLK1 LRP11 FLOT2 SRSF10 SLC29A1 ICAM4 CCL4 GZMM ATP6V1B2 MCM4 S100A10 TCEAL7 CUTA PLLP ATP5MGL GIMAP7 TIMP3 S100A13 SELENBP1 VNN2 HLA-DPB1 BIRC5 CIB1 TRAF3IP3 RPLP1 ATP6V0D1 VAMP2 BNIP2 RGS19 RNF167 ATF5 MRPS6 SH3BGRL3 SLC38A2 ANXA11 SREK1IP1 FBLN1 COL18A1 SMIM5 PSAP OTULINL SFT2D1 CFH GNS ASAH1 PMAIP1 C1QBP ADA LGALS2 TPI1 DIPK2B FTL GPX1 CD82 S100A12 GPSM3 CTSW CFL2 PLEK2 H1-2 PNRC1 XCL2 DCAF11 S100P XRCC1 ICAM2 EMC9 CTSH DYNLL1 TIMP1 PTRHD1 KLRD1 EIF3F SERPINH1 NELFE RPS3 UBE2T NUF2 VBP1 ETS2 LLPH CYFIP1 PSMG2 JUND PFDN2 SQSTM1 CXCL3 CD14 UCP2 LAT2 TANGO2 INHA CDC42SE2 MYH11 SMARCB1 CENPU SRSF11 SPINT2 DNAJB13 PCNA COL12A1 NNAT GLO1 LGMN AP1B1 ANP32A FHL1 CD34 C5AR1 BST1 PTAFR TNFSF10 EIF1AY RPL41 RASSF4 NEK2 UQCC2 AQP3 MRPL12 SNRPG GTSE1 PBK RPS9 IGFBP2 CNIH4 RNASE6 SPP1 VCL SERF2 NOP58 IGFBP3 RPAIN ERF AIF1 AKR1B10 BANF1 HMG20B MGAT1 RAB31 KLF4 TIE1 SRA1 BSG RPS15A FCGR3B PLGRKT ENPP2 PTPN2 CHRND CSF2RA TRAM1 RNF5 UHRF2 ADI1 CCT7 NID1 HERPUD1 GPNMB PSMA4 H1-10 MANF LPAR6 DEPDC1 TMEM50A EPB42 HBB COX7A2 H4C3 NDUFB3 CDC42EP3 PKM SERPING1 SPARCL1 COL5A1 TMPO NUMA1 CCT3 AQP1 TARDBP LRRC25 PLAGL1 GRN LSP1 HAX1 FCAR CFL1 BRD2 MYO1F MRPL3 BUB1B FXYD3 PYCR2 CSTB TSPO2 TNNC2 HNRNPD MINPP1 TNFSF13B MTHFS GPR34 PDCD5 OCIAD2 AGTRAP TOP1 CTNNBL1 BLNK PIM1 HADH MAF1 CD48 CCL3L3 CRTAP COL5A2 SMS TUBB4B PGD PRDX2 TGM2 RPL28 S100A14 RPL14 APMAP RAB29 TXN2 MATR3 RPL23 COL1A2 PAX8 MTUS1 CCL21 PPP1R14B YPEL5 NHP2 RALA FLT1 GUK1 KIF23 SKP2 HSBP1 PRKAR2B AKR1B1 LITAF EGLN1 ALAD CAPN6 HNRNPA1 NEDD9 MUC13 GSTP1 MPO CCT5 MORF4L2 CLEC11A IL10RA BCL2L1 SNX31 EBNA1BP2 FAM162A MPC1 TYROBP C12orf57 MGP TAF1D TOP2A ATP5MG FABP3 RGCC CAV2 TNNT2 XBP1 TPP1 SGK1 PSMB8 DDX39A MRPL51 APOA1 IER3 DCAF7 CXCR4 HLA-DMB RPL4 HSPB6 AMH HNRNPH3 UBA52 MSR1 SERPINB11 MTRFR HLA-DRA MTHFD2 GAPDH RGS11 RPL3 ALAS2 HMMR CDK4 TM4SF1 IFITM3 NME4 SHISA5 NR1H2 STRADB ACTN4 ATP1B1 FN1 GATA1 CMTM6 SNRPC ALDH1A1 TSPAN12 RNF13 SLC25A37 MS4A7 SRPX ESAM RBFOX2 FBXL5 PRSS23 NCAPD2 LMO2 RNASEH2A DLGAP5 NPDC1 WSB1 TRAPPC11 CTSD RBX1 CDA IMMT EGR1 GNB2 TMEM258 RTF1 PNKD HNRNPR CD68 ATP1A1 FRG1 CCL2 FLOT1 NPNT SMIM24 SH3BGRL TNFRSF1A SLCO2B1 HNMT HJURP HSPG2 CLDN4 RGS10 PDGFRA ADAM10 RPL39 RPL31 LILRA4 ACTC1 BTF3 ANXA6 FOSB LAMTOR2 NOP10 TPM2 PTGDS PJA2 DDX3X MGST2 GLIPR1 TFR2 HLA-DRB5 TUBB2A NDUFS5 POLR3G APEX1 RGR PFDN4 PFDN5 S100A8 LGALS12 MSRB1 UBC FABP7 SERPINB12 CD81 LGALS9 EFEMP2 INSIG1 C3 EMCN MT-CO3 TXNIP RPUSD3 SELENOT PHF5A TTC3 LAMB1 HSPH1 UQCRFS1 TYMP LRRC17 ETS1 GATM HDAC2 OLFML2B ARHGDIB TPO H3-3B DUSP1 COL4A2 COPS9 NDC80 LEPROT FPR2 ITGB1 LRP1 BUB1 ATP5MC3 ICAM1 BCCIP SPCS3 ANXA5 GSTA1 SNRPF CKS1B KLHL41 ANXA1 GRB2 PMP22 DNAJB6 SNRPD1 MSN EMP3 ATP5MC1 RGS2 CNN3 IGSF6 IFI6 FBN1 RGS5 METTL5 C1QB PAICS PLP2 MYL9 CD79B PDLIM3 DKC1 MYC RPS21 RANBP1 AQP9 IGFBP4 MPP1 NANS HEXB NKG7 SERPINB13 NIT2 TBXAS1 MAD2L1 NDRG2 ADAM9 SDCBP STOML2 TSC22D1 DERL3 DUSP23 COL6A1 SNX3 FBXL2 SDCBP2 FCER1A LAMTOR5 HCLS1 SLC2A3 EIF3E TGFBR2 ACTL6A PYGL MMP14 CLIC3 GLUL ODC1 FADS2 NAAA GRINA EGFL7 RPL26 IL1B MAP2K3 RAD23A SEC61G CNRIP1 CAT ADGRL4 RPL7 RAB27A SPAG5 MATN2 VAT1 HSD17B11 SRSF3 YWHAG EIF4EBP1 MRC1 TMSB15A SHCBP1 CHCHD3 ENO1 CD7 CST3 RFESD TMCC2 EEF1E1 EPB41L2 ANXA3 STX7 FOXP1 RAP1B COMMD6 MEP1A ROBO4 CYB5R3 RAB13 GYPC KRT7 TMEM59 BID EWSR1 APOD IFT25 KDR NDUFC2 GYPE RPL18A DDIT3 MFSD1 DSTN UBXN1 STAB1 SFPQ RPSA SERPINA5 MKKS GMFG RPL5 TAGLN STAC3 COXFA4 DCK LMNB1 DMTN FCER1G SLC25A6 PRC1 FABP2 CYBA HTRA2 HCK ACAT2 SIRPA CCL4L2 SGCE BLCAP SLC25A51 CAP1 DEPP1 GZMB GIMAP4 RPS17 PARK7 MRPL13 CBX1 RPS26 NCF4 ELK3 GNG5 FBL MBIP DPM2 MKNK1 SPG21 C7 EEF2 KRT19 MT-CO2 VCAN CTSA EIF5A ACTR2 MYL12A JAM2 LSM4 PRDX5 DPT ISYNA1 NDRG1 DES TIMP2 TBCB CCT6A CHLSN IRF1 UBE2F RAB11A RIPOR3 DNAJB12 GSN RSL24D1 PSMC3 WWTR1 PKP4 CR1L ITGA5 VSIG4 GPX7 ECE1 TFF3 FXYD6 CKAP4 HBA2 MRPS25 PDGFRB IL2RG HIGD1A CCL3 ADAP2 RPS4X XCL1 RHOC ALDH2 CENPM ACSL1 DNAJB1 SLC25A52 CALM1 CTSZ CCNB1 ADIRF TTI2 CKAP2 PRDX6 ATF3 CD3D FLII HLA-C SPRY1 POLR2I DNAJC15 SSR4 C1S FUS CHCHD2 ARHGDIA ACTA2 SERPINA1 CYP2E1 SSBP1 SLIRP HAVCR2 ATP6AP1 RSRP1 CD177 BORA BNIP3 IL6ST SRSF12 RPS27L CCNL1 RNF130 CD36 TM4SF18 RBP1 LGALS1 KLRB1 RGS22 ANP32B RGS13 TPX2 PFKFB3 TUBG1 TMEM88 GLA HBEGF PAFAH1B3 MGST1 FOLR2 BHLHE40 MT2A EZR TRA2B IFI27L2 PABPC1 RCN2 FLNA TSPAN8 NEU1 COX4I1 PLAC8 COL15A1 SLC11A1 THBD SEC14L1 MOB1A DUSP11 RPL24 SOX7 TNFAIP8 CNDP2 TFRC MPHOSPH6 RHCE CD1C C3AR1 SACK1D RPS18 RAB5C SDF2L1 TMEM176B PTTG1 PODXL SRP9 RBM3 PRELID1 LILRB3 CDKN3 PTCRA PHF19 SNRPN NUDT4 CD2 DUSP6 CCAR1 CD151 POLR1F ERBB3 PSMB3 TCF7 AFAP1L1 MNDA GNG11 STXBP2 SLC25A39 IMMP1L ATP5MJ MMP2 NARF ACTB ADAMTS5 DEK RPS5 TKT ITGB2 MDH1 ATP5F1D PI16 EEF1B2 PXDN LYST PCBP1 HAGH ID2 TCEAL9 CTNND1 MZT1 H2AZ1 CCN2 MRFAP1L1 PTBP1 AKAP12 TIMM9 PTPRE NACA CLDN7 ACTN2 LSM5 TMSB10 PTMS HBG2 FOS HEMGN ARHGAP11A MT1E DAD1 IFITM1 CAPZA1 HIF1A NDUFAF2 FSTL1 FSCN1 IFITM2 CACYBP CCL25 SSRP1 WIPF1 RNASET2 FBXO10 MPST HK1 ACKR1 MRPL40 ANLN HLA-B PNP ACTN1 LYZ GJA1 SH3BP5 RALB MIF DAZAP2 C1orf54 NAMPT ATP2B1 RPL23A NUDT21 TPM3 CCNG2 MYD88 COX14 ARPC2 TACC1 VIM KRT81 G2E3 APRT ISG20 BASP1 CA2 MYLK HES1 LARP7 TMT1A CD55 TMEM109 APOC1 KIF20A LHFPL6 RNF224 LAPTM4A HNRNPK STAR CAVIN1 MT-ATP6 MPC2 DPP7 EIF1 GPX3 PEA15 RRM2 RPS4Y1 C21orf58 HLA-DQA2 TAP1 BNIP3L NDUFB2 APOB SEC11C ZFP36L2 NDUFAB1 FCGR1A BUB3 RPL13A ERH HMGB3 ITM2B EPHX1 MS4A6A ZEB2 ANXA4 MYL6 FGL2 TPSB2 NOPCHAP1 CSF1R ACTA1 CD163L1 CFI PSIP1 PLAT RPLP2 NAGA TSTD1 RNF26 MEST PDIA3 CKAP2L ECSCR TIMM13 AURKA ARRDC3 CXCL2 ZNF706 PSME2 IFNGR2 SLC25A5 NACA2 FECH PRPF19 LGALS4 RPS16 GPN1 SERINC3 PFN1 NCOR2 SNX6 RAMP2 BRD8 CD83 S100B METRNL NUP214 TESC EMP2 ITM2A CFAP20 OAT THBS2 TGFB1I1 ACTG1 H2AX PIM3 SERPINB1 CDCA8 UBE2C PLBD1 EEF1A1 CDC42 PRMT1 RPL36 NFE2 DCAF12 IDH2 EIF2AK1 ILK ARL6IP1 NRP1 APOBEC3C RAC1 PDCD10 RHOG C19orf38 PHGDH CPQ ATF4 MMRN2 TLCD4 CPE ZFP36L1 NAP1L1 RPL13 ARF4 SELPLG TXNDC17 NEDD8 PA2G4 ARLN KLF2 UCHL3 CD74 CX3CR1 LCP1 SLC25A53 CALD1 IER2 KLF1 TNFRSF10D OFD1 COL6A3 EMC3 ELOVL1 DAB2 RNASE1 M6PR CALCRL PIK3AP1 ITGAE PTGES3 VPS29 EFNB2 CDCA7 MAGOHB PHB1 JUNB LAMTOR4 IVNS1ABP CPVL ARL4C PNISR IRF7 MS4A1 KCNA5 GASK1B CBX3 LUM PRF1 BST2 SNRPE CYCS DNAJA1 TTR MKI67 RBM47 AK2 HNRNPA0 ADAMTS1 PLSCR1 PARP4 ZYX JAG1 PCDH17 VCF1 ID1 COL6A2 RPL10A YWHAE ADAMTS12 IQGAP1 TUBA1C RPS3A A2M CCT2 CCL22 CEBPD EVI2B HP1BP3 PKIA XRCC6 LEPROTL1 MXRA8 KPNA2 HBG1 CD79A MARCKS DBNL KDELR2 COXFA4L2 MFSD12 GPM6A HSPE1 SMDT1 PPA1 SH3GLB1 CKB BLVRB PSME1 DNASE1L3 CENPK ADD3 ZC3H15 IRF2BP2 CTSS ECT2 RPL22L1 COX8A RHOB POLE3 ASS1 CAPG MYL1 CCDC50 ADGRE5 SNAP23 CNN2 PTN NR2F2 H3-3A IL7R MRPL27 LILRA5 NREP ADM2 RPL38 MACROH2A1 HEXA LAPTM5 HLA-DMA ATP1B3 PYCARD SHANK3 OTUD1 SPAG7 ERMAP HIGD2A VMP1 PPP1R14A SSR1 ACYP1 RB1 SELENOM SKA2 CCL14 SLF2 NFIB SAMSN1 LUC7L3 RILPL2 ABRACL F2R BCL2A1 RNF149 GPR183 MYL11 PARP11 MT-CYB PLEK CCT8 NME1 HSPB1 TIMM23 NR4A1 VDAC2 EIF5B PPP2R5C SOX4 DERL2 LGALS3 CD9 RPS27 HPF1 RPS2 RPS14 RPL15 DUSP12 PLPP3 AIG1 IGFBP5 MT1X CLIC4 SLBP UQCR10 SNX2 CYSTM1 TSPAN7 MCL1 RCAN1 LRRFIP1 SCPEP1 SNRPB KLF6 RPL35 IL10RB FTH1 HMGN2 NUCB2 FKBP10 TACC3 ATP6V0E1 HSPB2 GNL3 ARPC5 ADGRF5 CFP ATG3 PRPSAP1 AGR2 CITED2 PARP1 SEC61B CXCL16 ERG PLD4 TALDO1 COL1A1 RACGAP1 TXNDC12 TSPO PPP1R18 CLU WARS1 CXCL8 MDK AP1S2 GLRX2 IL33 MZB1 LDHA RANGAP1 RBM17 SELL GCA NDUFB9 ELAVL1 CDK2AP2 COL3A1 CAVIN2 PEG10 NMI GAS6 JAML LSM3 PSENEN RPS19 SELE PILRA HLA-E PDLIM1 CEP20 ATP6V1F TOMM22 PRR11 LYVE1 FPR1 TMSB4X ADM E2F4 SLC7A7 OSTF1 IDH1 TEK RPA2 TGFBI BGN PSMB7 GNAS RPL8 RPS7 CAPZB CLNS1A CCNA2 ZFAND2A PDHB SPCS1 CALM2 CKS2 DDX51 MS4A4A FDPS CD52 BEX1 MAFB S100A16 MAGED2 MIMS2 SMIM14 MTCH1 CDCA3 TUBA1A CST7 NR4A2 TOMM20 CALU ACAA1 RTN1 CD209 FAM178B RPS29 FXYD5 DDX5 GYG1 CALHM6 NOSIP SUMO1 PPP1R12A NCAPG2 PCOLCE HYAL2 RPS13 SMOX RGL4 GLRX TMA16 RGS14 CFLAR PCCB DTYMK CTNNA1 TUBA1B GZMA SNRPA1 GPRC5B RNASE2 PRSS57 DNAJC9 MAN1A1 FOSL2 PPIB CLTC RPS10 F13A1 CMTM3 PLAC9 TUBB1 MYCT1 COMMD4 RASD1 ADPGK IDO1 MAMDC4 TNFRSF1B PAXX CDH5 CSRP2 CTSC ABI3 CYRIB COPE FEN1 P4HA1 CD4 VPREB3 KIF2C PABIR2 CREG1 RBIS PYURF CD24 MTCH2 ENO3 ARL4A FUNDC2 PSMA3 RPL27 RPL35A HSPA5 RPS12 CDKN1B DDX52 RAD21 NDUFS7 RPL10 APLNR MFSD11 NDUFA12 CARD16 RETN PSMA7 CDC20 APLP2 CD300A HCAR2 CLEC9A CD86 LIPA TUBB2B HSPA13 ACTG2 TFPI DHRS7 RBM8A RPS24 CDK12 HSPD1 FKBP2 EVL KRT8 PHB2 GNB1 TNFAIP3 NOTCH3 APOA4 MYL4 RARRES2 RPL9 SELENOW GPC3 DIO2 SLC20A1 PHPT1 CLEC14A SGCB C9orf78 HNRNPA1L3 SPINK1 KRT18 SLC25A29 CCR7 FLNB CD63 CLEC2B EHD4 RAC2 EID1 RPS23 VWA1 SBDS CKAP5 HSP90AA1 SMPD3 HSPA8 RGS12 UBE2I MCM7 CYB5A PXN ENSA MCM3 NAGK RPL34 CCN1 NDUFB6 IGF2 IL1RN GDI2 RPL27A MSMO1 CCL23 HMBS NOP16 CYC1 PNRC2 HMGA1 GINS2 GNA13 PDIA6 VAMP5 PIMREG PLK2 RBP2 SLC4A1 UROD RHOH CHMP1B SAE1 MFAP4 PICALM CD53 TCF12 CIAO2A TRAT1 OSM SMCO4 CDKN1C DYNC1I2 C1orf162 HBQ1 KHDRBS1 G0S2 DDX53 SELENOP UPP1 BCAP31 RRBP1 LIMD2 PSMD14 COTL1 DCTN3 RPS20 DNAJB11 UGCG LRRC32 ASPM COX5A RUVBL2 H1-0 OGFRL1 PAK1 CTSK SARAF REXO2 PSMD2 HSPA1B LSM7 ATP5F1A PIGQ ENG BRIX1 CCDC34 SDC2 RCN1 EMP1 SERPINA11 CD99 TAGLN2 PSMF1 NUBP2 SIVA1 CLDN5 CCND2 RPS15 BTG3 SCNM1 IFNGR1 EVI2A NPM3 IFNAR1 DDAH2 EFNA1 IL3RA LYPLA1 CAV1 SAT1 RHEB BRI3 CD247 CD163 HMOX1 RPL36A CDC37 TRAPPC1 FBXO7 F3 CLEC12A NCOA4 GLIPR2 HEG1 DNPH1 PLEKHB2 PTPRC COL14A1 LMNB2 GFUS TMEM205 SON BIN1 SRSF1 RPL12 RNF115 CLDN3 PRDX4 MLLT11 ATP5F1E CANX TMEM14C SYNGR1 SCP2 EPAS1 PRXL2A RTN3 TNNT3 MXD3 GADD45B PEBP1 ANAPC11 CDC25B TTYH3 PLTP CCDC90B HNRNPA2B1 CPOX BCAM TK1 RPL37 SLC39A14 CCDC167 SOD2 GMNN FITM1 PTP4A2 MFGE8 COX20 ADIPOR1 MFAP5 GPI NID2 HRH2 ECRG4 TPM4 NOP56 LTBP4 RPL22 FYB1 FGR SERPINF1 RACK1 GGH OSBP2 SLC16A3 PTPN6 ACAA2 TSPAN13 PSMC4 CCDC80 PCP4 LY86 FOXM1 LMNA RPA3 SOX18 CSE1L CORO1A HPRT1 PRR13 TMEM14B IL16 HSPA1A TTK AOC3 JCHAIN ATP5ME RPS27A CBX5 COA4 AAMDC LST1 CD37 ARL1 RTL8C SLC1A5 MT-ND3 VDAC3 MRLN BTG2 IL4I1 LAP3 CD59 STOM IL32 SCAMP2 CDK1 KIFC1 MXD1 MYOG NSMCE1 PSMG1 TLN1 CD72 SIRT2 SRSF2 CLIC1 CYBB CYTIP HIKESHI TCIM RAMP3 GLS RPSA2 RAB7A PPP1CA SUB1 HINT1 CETN3 TSPAN4 TMEM98 METTL9 WDR83OS GTF2A2 RUVBL1 CRYAB DCTPP1 KCTD12 ALDOA RPL30 NECAP2 PPIH TSC22D3 DUT ANK1 PLXND1 TREM2 HMGN1 FKBP7 TNNT1 ALOX5 APOBEC3G ITGA6 RRM1 ACTR3 EPCAM ASF1A EIF4E FKBP8 LTA4H C1QTNF3 HLA-DQA1 RPS28 NAA38 ATP5F1B PPIC LILRB5 ID3 LSM8 PLVAP NHERF1 TG NPC2 PPIA LAMP5 LGALS14 RSL1D1 RGL1 RPL37A GGCT PPME1 PRDX1 ELOB GSTO1 LAMP1 DCN LILRB2 REEP6 UQCRB DNAJB4 MICOS13 TMEM230 PLPP1 CNOT2 MARCKSL1 SPDL1 CKLF CLEC7A CARHSP1 INSL3 WFDC2 ANXA2 CSRP1 QKI MGLL KLF10 AHSP FKBP3 TLR2 ARPC1B CREM RGS16 RNH1 VEGFA SSR3 RPL6 ATP5MC2 HNRNPC UBE2E3 DYNC2I2 CENPW EEF1D HSP90B1 FCGR3A RPS11 ARMC1
